Paper: PMC10025425 (part 3 of 5)
Source: Rummagene, which extracts columns of genes from supplementary tables. Genes are given as human symbols even where the study used another organism, and not in the table's order.

Column: mmc3.xlsx-SYNGAP1_WH2-gene
Caption: spectrometry (IP-MS) in iNs at week 4 of differentiation (Figures 2A, 2B, and S2; **Table S2**)  Table S2. IP-MS datasets analyzed in this study, related to Figure 2
Genes (244): RPL35, MARCKS, SNRNP200, ATP5PO, RPL27A, CIRSR, RPL36AL, SREK1, RPL29, ARL6IP4, ZNF746, BAIAP2, RPL36A, PPIB, SLC25A6, C19orf53, RPS24, ELAVL3, ZCCHC17, RPS5, CLK1, PUF60, H1-10, RPL24, RPS6, MPG, TUBB, RPS14, RPL9, PRP4K, RBM39, TSR1, PARP1, MRPL22, IGFBP5, SF3B2, RPS4X, TUBB4B, SRRM2, SON, ELAVL2, MAP1A, RPS18, SART1, RPL26, RPL10, HNRNPA2B1, KRT2, SNRPD2, RPL39, EPB41L3, GNL2, RPL17, POTEE, NBEAL2, RPS28, RBIS, TUBB2B, HSPA9, RPL23A, GTPBP4, POLDIP3, MARK1, ATP6V1A, MAP2, TUBB3, RPS13, RPS4Y1, RPS19, RPL36, SSBP3, SLIT1, RPL32, HMGN4, MTIF3, RPL11, IGLL5, TUBA1A, LAMA2, RBM17, DCLK1, HRNR, CAMKV, RNPS1, EEF1A1, ISCU, ISL2, SFRP1, PRPH, ACTB, PRSS1, HMGA1, MTDH, SRRM1, ATP5F1C, RPS25, LRRC59, SRP14, RPS7, RPL37A, TMA16, DYNC1H1, TACC2, ZC2HC1A, RPS15, PLEKHO1, RPS2, KRT1, RPS16, TRAP1, RPL22, SYT7, GRN, EPB41L5, STRA6, IGF2BP3, TOP2B, H1-0, ILF2, H3-3B, RAB11FIP2, DDX41, DDX23, NEFL, EFTUD2, SRP9, ENAH, MAP7, H1-5, NSUN5, RBBP6, RP9, NES, SELENOH, GNG2, CHMP1A, TNRC6C, PRPF40A, DCX, MATR3, AP2B1, PPIA, MRPL15, ARGLU1, VIM, PFN2, KRT10, RPS8, RPL38, RERE, KLF12, HSPA1A, PRPF6, PRPF8, PRPF3, BANF1, SYNGAP1, NEFM, TMPRSS4, H4C1, HNRNPA3, RPS10, ARHGEF11, ATP5F1A, RIMS4, KRT14, C1orf35, RPS3A, RBMX2, GNL3, TFAM, ZNF593, BCLAF1, H2AZ1, H2BC3, KRT9, METTL17, FTSJ3, SUCLG1, RPL8, PRPF19, PLEC, KIAA0586, H1-4, TMPO, LDB1, RPS23, RALY, NOP16, U2SURP, PCMT1, RPS15A, HSPA5, ACTC1, H2AC18, HNRNPM, RPS9, MAP4, RPS26, EPB41, HSPA8, ERC1, PHF6, RPS3, FAM133B, SYT1, EDIL3, RPL23, FRG1, RABL6, TOP1, KRT6B, FMNL2, RPL28, MAP1B, INA, RPL10A, CFAP20, C11orf98, FAU, RPL21, MRPS12, SSBP1, PCED1B, RPL31, ZFHX3, TCOF1, KIF2A, EIF2S2, RPL7, IGF2BP1, DDX56, NACA, RPL13, LIG3, FARP1, RPS11, PAICS, SFSWAP, RPS20, TUBB2A, MAP6, RRP12, CNTNAP1

Column: mmc3.xlsx-TLK2_WH-gene
Caption: spectrometry (IP-MS) in iNs at week 4 of differentiation (Figures 2A, 2B, and S2; **Table S2**)  Table S2. IP-MS datasets analyzed in this study, related to Figure 2
Genes (80): INA, H1-10, SRP9, RNF214, RPS25, TUBA1B, RPS14, ATP5F1C, KIAA1217, RPL10, ISCU, KRT9, PCCA, RPL29, EEF1A2, RPL36A, SLC25A6, H2BC3, RPS3, TOGARAM1, H1-0, RPL36AL, HNRNPM, LAMB1, HLA-C, H2AJ, RPS23, RPL31, ENTR1, RPS16, RPS19, RPL17, RPS2, KRT10, RPS4X, ARGLU1, NEFM, RPL23, IGF2BP3, GAPDH, RPL28, CSTF2, BCAR1, LAMA2, RPL23A, ADAMTSL5, RPL21, DYNC1H1, CENPV, H1-5, DCD, VIM, KRT1, TMPRSS4, C11orf98, DCX, ATP5MC1, PIGR, TLK2, AGAP1, KRT2, RPL35, NEFL, IGF2BP1, KRT5, TCOF1, SRRM2, ZCCHC17, LAMC1, MATR3, RPL37, MAP2, ACTB, RPS13, C19orf53, PRPH, HSPA9, RPS18, EPB41L3, RPS7

Column: mmc3.xlsx-ADNP_CNCR1-gene
Caption: spectrometry (IP-MS) in iNs at week 4 of differentiation (Figures 2A, 2B, and S2; **Table S2**)  Table S2. IP-MS datasets analyzed in this study, related to Figure 2
Genes (206): HACD3, RPL30, SNRPA, GSTP1, PRDX1, VIM, HRNR, CLIP2, RPS11, RPS18, DSC1, SRGAP2, H2AC14, IGF2BP1, FXR1, KRT10, MTSS1, IARS1, TUBB2B, KRT16, HNRNPL, HNRNPH3, TSLIG3B, RPL13, SRSF3, AP2A2, ATP5PO, H2BC14, DDX5, RPL28, HNRNPC, CBX1, ATP6V1B2, CTNNB1, HSPA9, MATR3, RPL6, CSNK2B, ACTG1, KRT2, LRSAM1, PPIA, RPS20, INA, ADNP, HSPA5, SND1, PFN2, DDX6, DSP, DCX, PHB2, MSMP, KRT71, SOAT1, KRT6A, RPS7, DLST, MAPT, RPS15A, CNTN1, HNRNPA1, RTCB, CRMP1, RPS3A, RPL9, RPL11, HSPA6, HSPA8, SYT1, LSM14A, FARP1, SHROOM3, KIF2A, RPS14, KRT14, RPL7A, EIF3A, NEFM, EPM2A, HNRNPH1, SLC25A3, ACTC1, AGL, ARID1A, G3BP2, PML, EDIL3, PLCB1, AP2A1, CBX3, MTSS2, YWHAE, ACOT7, EWSR1, VAPA, SEC24C, HSP90AB1, XRCC6, TUBB, IGF2BP3, UBA52, CFL1, FUS, DDX3X, PUM1, PRPH, SYNCRIP, ING5, DDX1, PCMT1, TAF15, RPLP0, RPS5, DECR1, NAA50, RPS19, RPL3, RNMT, YBX1, AP2M1, KRT6C, RPSA, CTNNA2, KRT9, RPL12, DCD, MAPRE2, OGDH, GAPDH, MAP1B, ATP6V1A, NXF1, HNRNPM, HNRNPK, CIRBP, MYO5A, TUBB3, TDRD6, CNTNAP1, PDE4D, RACK1, U2AF1, HNRNPU, HSPA1B, YWHAG, FABP5, KRT78, RPL7, RPL8, DSG1, JUP, RPL15, TRIOBP, HNRNPA2B1, NUCLEOLIN, TRA2A, IGF2BP2, ILF2, RPS12, MTHFD1, RPS2, CSNK2A1, TUFM, AP2B1, PABPC1, HNRNPA3, TRIM21, ELAVL2, GAP43, TUBB4B, ROCK1, NONO, MARK3, DPYSL3, CKAP4, DCLK1, CAPRIN1, HNRNPUL1, NEFL, RPS4X, KRT1, TUBA1B, H3-3B, RAB3GAP1, RPL24, DHX9, ATP5F1A, DPYSL2, KRT5, RPS6, PHB1, HCN4, H4C1, RPS8, RPS3, EPB41L3, KRT86, NPM1, KRT17, MAP2, SFPQ, VDAC2, ENAH, ZNF778, RRBP1

Column: mmc3.xlsx-ANK2_CNCR1-gene
Caption: spectrometry (IP-MS) in iNs at week 4 of differentiation (Figures 2A, 2B, and S2; **Table S2**)  Table S2. IP-MS datasets analyzed in this study, related to Figure 2
Genes (191): RPL3, PRSS1, DDX6, RABL6, MSMP, ATP5F1A, MTHFD1, DSP, HNRNPH3, ADGRD2, RPL11, ALB, ING5, RPL12, EWSR1, HSP90AB1, DDX17, PRDX1, ANKEF1, HP1BP3, ACTG1, HNRNPH1, PSD2, HNRNPK, KRT71, TUBB4B, IGF2BP3, CEP170, TP53BP1, RPS3A, SMARCC2, KRT78, MATR3, TUBB2A, DLST, HNRNPA2B1, TUBB2B, MAP2, DHX9, CIRBP, OGDH, EEF1G, RPL30, NEFL, PRDX2, TUBB3, EML4, PDE4D, DPYSL3, PHB1, HNRNPUL1, MAP1B, DSC1, EDIL3, H3-3B, DDX1, YWHAG, HNRNPL, HNRNPC, ATP6V1D, RPL7A, YWHAE, CAPRIN1, HSPA6, HRNR, DDX5, DSG1, SNRPA, CCDC88A, RPS8, GAPDH, KRT10, RPL8, PPFIA2, RFC1, ZNF778, HNRNPU, KRT14, PARP1, RRBP1, PCMT1, AP2B1, FXR2, ANXA2, ERH, NONO, H4C1, ELAVL2, SPTAN1, RPL7, CTNNB1, HSPA1B, KRT16, RELCH, GNAO1, NEK9, KRT9, RPL17, KRT17, RPS9, GNB1, YBX1, G3BP2, RNMT, INA, HNRNPD, HSPA9, FMNL2, YWHAZ, RPL6, CDH2, GSTP1, LRSAM1, KRT6C, ACOT7, SFN, NPM1, ANKZF1, RPS3, HNRNPM, DCLK1, BCL9L, RPS24, PPIA, RTCB, KRT1, HNRNPA3, RPL23A, SNX9, TUBA1B, AP2A1, CNTN1, BAIAP2, SFPQ, TAF15, TRIM21, DPYSL2, EIF3E, RPS10, CLIP1, VDAC2, DLD, SSBP1, RPSA, FUS, KRT5, ANK2, H2BC14, RPS11, DCD, SLC25A3, TUBB, RPS18, CDC73, RPS4X, NUCLEOLIN, HSPA8, CKAP4, SMARCA4, SHROOM3, ILF2, KRT6A, CRMP1, KRT19, RPS2, EIF3D, LSM14A, JUP, IGF2BP1, NXF1, ROCK1, DCX, GTF2I, PHB2, KRT2, RBMX, RACK1, ATP5PO, EPB41L3, ACTC1, HNRNPA1, RPS16, PRPH, RPL22, DDX3X, PABPC1, CTNNA2, MOCS2, MAPT, UBA52, SYNCRIP

Column: mmc3.xlsx-ARID1B_CNCR1-gene
Caption: spectrometry (IP-MS) in iNs at week 4 of differentiation (Figures 2A, 2B, and S2; **Table S2**)  Table S2. IP-MS datasets analyzed in this study, related to Figure 2
Genes (380): PFKFB2, CAPRIN1, EIF3A, XRCC5, RTRAF, SRSF3, U2SURP, RPL3, ACTG1, KRT16, SAFB, TUBB2A, ANXA2, RPS8, MARK3, RPS24, DDB1, TSLIG3B, KIF5C, RAB6B, SFN, RPL34, EIF3L, KRT2, DDX5, RPSA, RPL35, AP2B1, ZNF778, NUFIP2, FARSA, RPL31, DPYSL5, CNTNAP1, SNRNP70, CLIP2, ING5, CRMP1, CHERP, H3-3B, ATP5F1A, RPL23A, RPL12, RPL28, SNRPC, HNRNPM, RPL27, DDX17, ACTC1, RBMX, ADD1, MAP1B, DDX3X, SYNCRIP, SMARCB1, IGSF3, CPSF2, RPL7, ELAVL2, HNRNPR, CTNNB1, ILF3, LARP1, MAP7D2, PRKRA, LDB1, RPS2, CDH7, MTDH, RPL24, HNRNPA1, TDRD6, FXR2, RPS6, SS18L1, ATXN2L, HNRNPA2B1, CDC27, RPL30, RPL32, SNRPN, HNRNPU, SMARCD1, TAF15, UBA52, YWHAB, CMAS, SF3A3, RBM17, SERPINB12, RPL18, THAP5, NPM1, KRT9, RPS26, TRIM21, SLC25A3, KRT14, SNRPD1, DPYSL2, RPS19, PPIA, SMARCC2, HSPA9, RPL23, ATP5PO, VDAC1, RPL7A, PABPC1, DHX15, SSBP3, MAP6, PRDX1, RNMT, HNRNPUL1, RPL29, RPL15, SSBP1, VIM, NEFM, CDH6, H1-0, MVP, PHB2, EIF3K, SNRPD2, HNRNPA3, PARP1, RACK1, NXF1, DDX1, RPL17, EWSR1, LYZ, RPS17, KIF2A, TUBB4B, HACD3, CEP170, RPS16, ABI2, TUBB3, SF3B1, ELAVL3, RPS10, JUP, H2AC14, RPL8, PRSS3, SRSF1, TNIK, HSPA1B, RTN1, PDE4D, NUCLEOLIN, TUBA1B, HNRNPUL2, HSP90B1, ATP1A3, TUBB2B, RPL5, NLGN1, RPS13, RPL19, RPL21, CSNK2A1, CYFIP2, SNRPA, SRCIN1, RBFOX2, RPL10, IMMT, BCL7A, YWHAE, G3BP2, IGF2BP3, AP2M1, MYO1B, DHX36, KRT10, DPYSL3, DNAJB1, TBC1D10C, SF3A1, HNRNPH1, RPL6, CCDC88A, NIPSNAP1, RPL13, COL1A1, HSP90AA1, DPF2, DYNC1I2, RPS5, STAU2, INA, RPS3A, EEF2, PRDX4, HNRNPA0, SF3B2, EPB41L3, RPS23, MYO5A, CNTN1, CKAP4, ADGRD2, HNRNPK, CTNNA2, OGDH, NONO, ARID1A, RPS18, MTSS1, RBM10, GSTP1, HSP90AB1, FUS, SMARCD3, SERBP1, FABP5, HSPH1, AGL, H2BC14, PRPH, RPS14, PGAM5, RBM5, DCLK1, ERC1, DSG1, SLC25A5, DHX29, RPLP2, DBN1, CHCHD3, RPL14, KRT5, RPL27A, CUL3, HSPA5, MYEF2, RPL13A, EML1, RPS25, DSC1, GNB1, HNRNPD, SYT7, RALA, PRDX2, NCKAP1, KRT6C, DLST, ZNF207, DPF3, HNRNPL, IGF2BP2, GAPDH, LGALS7, TSLIG3A, EDIL3, CALML5, TFG, DCD, SMARCA4, RPLP1, ZC2HC1A, RPL26, RPL22, RTCA, RPS11, TUBB, DPP10, SLC25A1, CAPZB, NIN, ALB, RTCB, NEFL, PURA, HRNR, BUB3, PML, H1-4, RPL35A, IDH3A, DSP, ILF2, COPA, SF3B6, ZCCHC3, RPS3, EIF3C, NEMF, DHX9, DECR1, H1-10, YWHAZ, CAMSAP2, AP2A1, CLTC, KRT6A, YBX1, SRP14, RPL10A, MAPT, RBM12B, KRT78, PCMT1, GAP43, SMARCD2, DPF1, NDEL1, ACTL6B, HSPA6, RPL11, IGF2BP1, DCX, RUFY3, RPL18A, SND1, AP2A2, ACTL6A, RPS4X, RPS7, KRT1, ATP5F1C, YWHAG, NAA50, RPS20, SMARCE1, RPL4, DHX30, HNRNPC, G3BP1, VDAC2, CENPF, SMARCC1, RPS15A, HSPA8, RPLP0, ATAD3A, GTF2I, PRSS1, FARP1, SHROOM3, EML4, KRT86, ACOT7, LSM14A, GNAO1, UPF1, LRRC59, KRT71, SF3B3, SNRPD3, MAP1LC3B, FXR1, PPFIA2, PHB1, ALYREF, RPL9, RPS12, KRT17, H4C1, MATR3, KHDRBS1, MARK2, DDX6, MAP2, RPS9, TRIM3, TUFM, ARID1B, SF3B4, PABPC4, CIRBP, HP1BP3, SFPQ

Column: mmc3.xlsx-CHD8_CNCR1-gene
Caption: spectrometry (IP-MS) in iNs at week 4 of differentiation (Figures 2A, 2B, and S2; **Table S2**)  Table S2. IP-MS datasets analyzed in this study, related to Figure 2
Genes (321): RPL27, SRSF1, CMAS, PA2G4, PUM1, YWHAB, RPL13, RALY, NAA50, DPYSL3, SERPINB12, RPS3A, RTCB, TUBB2B, EEF1G, ILF2, HSP90AB1, MTHFD1, DIXDC1, HACD3, HNRNPU, HNRNPUL2, EPB41L1, DDX1, MSMP, RAB3GAP1, HSPA8, RPL30, FARP1, H4C1, NONO, DPYSL2, GAPDH, PRKG1, RPS21, COPB2, ENAH, ERH, DCX, RBMX, SYNCRIP, RPL7A, KRT2, AP2M1, RPS12, CDH2, DDX3Y, PAF1, INA, RPLP0, CSNK2A1, MTSS1, AP2A2, LARP1, GSTP1, AP3B2, PCMT1, SRGAP2, PRSS1, KRT10, HNRNPM, CDC73, RPS14, KIF2A, HNRNPH1, PRPH, UBA52, PML, GAP43, ZNF778, RPL14, ILF3, SERBP1, MAPT, RPSA, SSBP1, DSG1, RPL18A, YWHAG, CAPRIN1, H3-3B, FAM171A2, DCLK1, GTF2I, RPL19, DDX6, PPP1R3F, RPLP1, OGDH, RPS7, MBL2, SYT1, KRT14, ERC1, LEO1, RNMT, GPR155, H2AC14, SHTN1, SRP14, KRT71, EDIL3, SEC24C, JUP, NCKAP1, NUCLEOLIN, RPS13, RPL10A, PRKRA, RRBP1, MTDH, ACTC1, MAP6, AP2B1, TAF15, ATP5PO, HSPA9, CTNNB1, MAP1LC3B, RPS9, TBC1D10C, DDX3X, MCU, RPL35, RPS19, YWHAQ, SSH1, HRNR, ING5, FUS, H1-4, FABP5, FMNL2, RPL31, H2BC14, PABPC4, CTR9, KRT6C, RTRAF, RPL17, RPL21, CLIP2, DECR1, C4A, RPL35A, IGF2BP1, NSUN2, DDX17, IGF2BP2, SLC25A4, LRSAM1, ELAVL4, NEFM, HP1BP3, RPL28, RBM4, THAP5, RPL3, ANXA2, PABPC1, PRPF19, SMARCA4, YWHAE, NXF1, RPS25, ACTG1, FXR2, TUBB4B, CFL1, RPS24, SNRPD3, RPL6, HNRNPA3, ACOT7, RPS16, LGALS3BP, EEF2, ALB, CDH7, ELAVL2, NDEL1, HSPA12A, RBM14, RPL13A, RPS15A, RPS26, RPS11, KRT16, KHDRBS1, LSM14A, HNRNPA2B1, RPL34, CSNK2B, XRCC6, TP53I11, RPL27A, DDX5, TDRD6, KRT1, YBX1, PRDX2, MYEF2, KCNB2, ANKEF1, KRT6A, PHB1, VDAC2, RPS10, RPS5, SHROOM3, RPL10, SFN, SRSF7, SMARCC2, KRT5, ALYREF, LRRC59, SFPQ, HNRNPL, NEFL, DLD, ZC2HC1A, RPL24, KRT78, MTCL3, HNRNPR, MATR3, RPS2, MAP2, DCD, KGD4, PHB2, ATP5F1C, CNTN1, RPS18, TSLIG3B, HNRNPDL, AP2A1, CNTNAP1, HSPA1B, MAP1B, HNRNPH3, HSPA5, GNB1, CKAP4, IGF2BP3, DLST, YWHAZ, RPS20, STAU1, AGL, EIF3B, HNRNPUL1, RPS6, RACK1, STAU2, VGF, SF3B2, TUBB2A, SMARCE1, RPL22, RPS3, HNRNPK, RPL12, TUBA1B, RPL4, CIRBP, DDB1, SNRPD2, HNRNPD, TXN, KRT17, KRT9, RPS4X, NPM1, HNRNPA0, AP3M1, HNRNPA1, PCCA, RAI14, MARCKS, SNRPA, GNAO1, U2AF2, ELAVL1, CRMP1, SLC25A3, COPA, YWHAH, AP3B1, RPLP2, EPB41L3, RPL7, RPS17, MARK3, HSPA6, DSC1, ATP5F1A, RPL5, HNRNPAB, TUBB, DSP, PDE4D, RPS8, SLC25A5, TUBB3, PLCB1, HNRNPC, TRA2A, SRSF3, CHD8, RPL23A, RPL11, DHX9, TRIM21, DHX30, G3BP2, PNMA2, RPL18, RPL8, RPL9

Column: mmc3.xlsx-CTNNB1_CNCR1-gene
Caption: spectrometry (IP-MS) in iNs at week 4 of differentiation (Figures 2A, 2B, and S2; **Table S2**)  Table S2. IP-MS datasets analyzed in this study, related to Figure 2
Genes (291): FLG2, PPP1R12A, NXF1, LRSAM1, HNRNPUL2, TUBB2B, KRT9, C1QBP, RPL35A, HNRNPUL1, OGDH, PPIA, ILF3, RPS25, PRSS1, ATP1A3, ILF2, RPL17, DCLK1, CTNNA1, RPL13, JUP, RPS4X, WDR11, SF1, ZNF778, AP2B1, SMARCC1, EML4, NEFM, RTRAF, PPFIA2, RPL22, KRT3, EIF4A2, RACK1, DDX1, LSM14A, AGAP1, MAP1B, H2BC14, ANXA2, ACLY, BASP1, MARCKS, CLIP1, HNRNPH1, CDH8, HSPA1B, TTN, TRIM21, SMARCE1, RPS18, GTF2I, IGLL5, SF3B3, DUT, GSTP1, RPL27A, PRDX2, IGF2BP2, TUBB, RNMT, HSP90AB1, DDB1, DHX30, RPS5, YWHAG, DBN1, ACTC1, AGL, PRRC2A, PRPH, CDH7, MIA3, DHX15, RPS11, HSPD1, DCX, FABP5, RPS15A, KRT80, SNRPD3, IGF2BP3, ACOT7, HSPA8, CDH11, GIGYF1, KRT19, DCD, CLIP2, RPS7, GNAO1, DSC1, DHX9, MAP1LC3B, HSPA12A, CCT4, NPM1, IGSF3, IGF2BP1, CAPRIN1, DECR1, VIM, HP1BP3, CRMP1, HSP90AA1, MTCL3, RPL7, PAFAH1B1, TUBB3, TFG, SUPT16H, DPYSL4, MVP, ATP5F1A, KRT2, AP2A1, PDHB, KRT17, CTNNB1, AP2M1, TDRD6, DYNC1LI1, CTNNA2, SFN, SSBP1, KIF5C, UBA52, SNRPD2, RPS9, RPS13, RALA, LARP1, DCTN1, ERC1, SFPQ, KRT6A, KHDRBS1, MAP2, CASK, KIF2A, NONO, RPL9, LANCL1, G3BP1, CDH4, RAB3GAP1, PDE4D, HSPA5, KRT31, RPL12, KRT14, TERF2IP, HNRNPA3, PABPC1, DPF1, MAPRE3, H4C1, RPS3, HNRNPA1, THAP5, PRDX1, SND1, RPS20, TSLIG3B, SRCIN1, HNRNPR, CDH10, U2SURP, ELAVL2, RPL29, HNRNPA2B1, VMP1, DPYSL5, RPS14, DDX3X, SLC25A3, MYO1B, KRT71, YBX1, TUBB4B, HNRNPU, RAI14, PHB2, XRCC5, DPYSL2, CLTC, DPYSL3, KRT6C, RBMX, EIF3A, PCDHGB6, SPATA31H1, AP2S1, EIF3E, PABPC4, CDH6, PHB1, H2AC14, NAA50, KRT5, HSPA6, RPS19, ACTG1, KRT78, BORCS6, KRT1, VCP, EDIL3, PCMT1, DDX6, CFL1, S100A9, YWHAE, IMMT, TUBB2A, SRGAP1, HNRNPK, CDH2, YWHAH, NIPSNAP1, G3BP2, LGALS7, CORO1C, SLC25A5, RBM14, EWSR1, CEP170, EIF3B, HNRNPL, RPL28, RPL26, ATP5PO, DDX5, ELMO2, RPS10, HNRNPM, MAP4, TUBA1B, NCKAP1, DLAT, INA, ADGRD2, KRT10, DLST, RPL10A, RPS16, RTCB, COPA, GAP43, MATR3, SNRPA, HCN4, CKAP4, CTNND2, EPB41L3, RUFY3, ING5, HOXD3, COL1A1, RPS3A, RPSA, PGAM5, FXR2, HSPA9, FARP1, RPL8, CIRBP, TAF15, SF3B1, KRT16, DSP, UPF1, FUS, AP2A2, CDC27, RPL11, YWHAZ, HRNR, CASP14, RPS2, CDH3, GAPDH, SERPINB12, ZC2HC1A, SLC25A4, DSG1, TPD52, NEFL, RNF214

Column: mmc3.xlsx-MED13L_CNCR1-gene
Caption: spectrometry (IP-MS) in iNs at week 4 of differentiation (Figures 2A, 2B, and S2; **Table S2**)  Table S2. IP-MS datasets analyzed in this study, related to Figure 2
Genes (390): KCTD1, RPL10, PURA, NONO, RPS10, RPL11, DECR1, MAP1A, CAPZA1, IGF2BP3, TUBA1B, ELAVL3, NUDT21, CDK19, SMARCE1, PGAM5, XRCC5, VIM, LARP1, RPL34, SRSF1, ADGRD2, DLAT, TSLIG3B, TPD52, IARS1, DDX17, RPS4X, RPS11, CTNNB1, HNRNPH1, RPS9, RUFY3, ACTG1, RAC1, DDX1, HNRNPM, MED8, TUBB4B, ERH, HNRNPA3, HNRNPA0, DHX36, HNRNPC, SLC25A5, H1-10, DDX5, PSMB1, TFG, AP2A1, MAP2, LANCL1, IMMT, RTRAF, HACD3, ARHGEF2, KRT78, IGF2BP2, RPS18, ZC2HC1A, RPS12, KRT6A, RPL29, PPFIA2, RPL30, SRSF3, RBM14, EPM2A, SFPQ, ARHGEF6, COPA, RPS6, RPS24, TUBB2B, PRPH, MED31, RPS13, RPL14, RPL24, HNRNPU, TRIM28, G3BP2, RPS26, IDH3A, ADD1, RPS15A, GAPDH, RPS14, ILF2, CAPRIN1, RTCB, MAP1LC3B, CTNNA2, SNRPD1, RPL35A, WDR47, FBL, CNTNAP1, ZMYM3, MED22, MTDH, FXR2, TP53BP1, SYNCRIP, UBAP2L, ALB, RPS3, SRGAP1, MED20, KRT17, SMARCA4, NEFM, CLIP1, SAFB, YWHAZ, MED1, BSCL2, TBC1D10C, FARP1, AP2M1, NAA50, JUP, KRT10, GTF2I, MYEF2, MED14, DCD, AP2B1, RPS23, RPS19, NUCLEOLIN, YWHAG, OGDH, PCMT1, PACS1, ING5, CALML5, HDAC2, PABPC1, CBX3, CNTN1, TXN, HNRNPL, MAP1B, YWHAE, RPL19, RPL9, DSC1, SLC25A4, SNRPC, KRT1, DCLK1, SLC25A3, YWHAB, HNRNPK, CIRBP, RPL12, CAMK2B, RBMX, CCAR1, CRMP1, ALYREF, ATP5MF, VDAC2, RPL7A, AP2S1, RPL22, HSPA8, IGF2BP1, PDHX, PML, RPS5, CYFIP2, CAMK2D, CASK, ADD3, HNRNPUL1, KRT16, FABP5, SHROOM3, RPLP1, VAPA, RPS7, SERPINB12, NCKAP1, MYO5A, MAPRE3, UBA52, RPL27A, ZNF778, ATP5PO, CCNC, WDR37, DPYSL3, ELMO1, EPB41L3, SPATA31H1, RPS16, PPIA, KRT14, RAB6B, MYO1B, RPL18A, ELAVL2, MED13L, TRIM21, CFL1, RACK1, HNRNPD, KRT71, ATXN2L, SPTAN1, MTCL3, SNRPD2, DCTN1, SNRPA, SRCIN1, UBA1, YWHAH, RAB10, RPS2, RPL15, THAP5, RNMT, HNRNPH3, HNRNPUL2, KRT9, RPL10A, MSMP, YBX1, NIN, FMNL2, MED17, MATR3, DHX30, HK1, MED7, PABPC4, RPL3, YWHAQ, DBT, TAF15, RPL13A, KRT3, KRT2, USP10, HP1BP3, RPS25, RPL8, RPL35, H1-4, RPL17, ATAD3A, DDX6, ERC1, PDHB, MED27, KRT5, PRMT5, EIF3A, ILF3, MED28, HRNR, LRRC59, MAPT, DPYSL4, GPRIN1, CENPF, ALS2, EML4, PRSS1, NEFL, HSPA1B, EDIL3, PHB1, GSTP1, NDEL1, FLG2, DCX, CEP170, NIPSNAP1, CDC42BPA, GNAO1, ATP6V1A, ARHGEF7, H2AC14, TDRD6, RPL4, SRP14, CAPZB, RPLP0, CKAP4, RPL5, RPS20, U2SURP, DSG1, CCDC88A, KHDRBS1, DDB1, UBR3, DDX3X, GAP43, RPL27, TUBB2A, DPYSL2, DVL1, TNIK, SYT1, HNRNPA2B1, PRDX2, SMARCC2, HSP90AB1, PRKRA, TUBB3, RPL18, RPL28, IWS1, ACTC1, EEF1B2, CLIP2, SSBP1, DLST, ATP5F1A, DHX9, HNRNPA1, PHB2, UPF1, GNB1, CPSF6, SND1, AGL, ACOT7, ATP1A3, EIF3L, AGAP1, EWSR1, PUF60, COL1A1, KDM1A, HSP90AA1, EEF1G, CHCHD3, PDE4D, H3-3B, HSPA9, RPL21, RABL6, RPL13, RPL7, MED4, H4C1, KRT6C, FTH1, KIF2A, RPL26, FUS, RPS3A, TUBB, DLD, LYZ, KIF5C, RPS8, EIF3B, INA, EPS15L1, DSP, HSPA5, PDHA1, SERBP1, RPLP2, MED23, LSM14A, MGST3, NXF1, H2BC14, MAP7D1, IRGQ, WRNIP1, ACLY, NPM1, LRSAM1, AGAP3, PRDX1, KRT6B, RPL31, SFN, RPSA, CLTC, CSNK2A1, ANXA2

Column: mmc3.xlsx-SHANK3_CNCR1-gene
Caption: spectrometry (IP-MS) in iNs at week 4 of differentiation (Figures 2A, 2B, and S2; **Table S2**)  Table S2. IP-MS datasets analyzed in this study, related to Figure 2
Genes (358): EEF1G, CCDC88A, ALB, HNRNPH1, WDR18, AP3D1, SRSF3, RPS23, HSPA8, GAP43, RPS25, EDIL3, GNB1, THAP5, FXR2, RPL18A, RTRAF, CHCHD3, RPL7, JUP, SFN, AP2S1, DCLK1, SYNCRIP, YWHAZ, KRT6C, RPL19, CPSF2, TUBB4B, RPL17, SARM1, CASK, DPYSL3, PML, ELAVL4, ADGRD2, FMNL2, NIPSNAP1, CAPRIN1, RPL29, SNRPD2, HNRNPA1, AGL, DSG1, CSNK2B, NXF1, EIF2S1, BORCS7, RPL18, RUFY3, AP2B1, PABPC1, TAF15, RABGAP1, RPS2, IGF2BP1, TMEM176B, RPL22, TDRD6, RPL4, TERF2, AGAP1, EIF3M, KRT86, PPIA, RPL9, SHROOM3, CLIP2, MTCL3, RPS7, ATP1A3, RPL7A, WDR47, RTCB, INA, RALA, HNRNPK, SYT1, SHANK3, RPL30, C4A, H2AC14, KRT10, RPL15, PURA, RTN1, RPL23A, SCAND3, H1-4, DDX1, MYO1B, TUBB, RPS19, DPYSL4, MAPT, CPSF1, RPS10, WRNIP1, SRP14, PRSS1, NUDT21, RBMX, RPS17, RPS5, HSPA1B, RTN3, KRT71, SMARCA4, ANXA2, RPS9, RPS13, RPL27, RPS26, HNRNPA2B1, PCMT1, COL1A1, EIF3C, EIF3L, PHB2, RPL13, ELAVL2, BLOC1S2, RPL11, RPS8, EML1, ILF2, KRT78, SPTAN1, ERC1, DDB1, EEF2, RPS11, EIF3K, RPL24, RPL10, ATP5PO, PDHA1, AP2M1, SF3B3, ENO1, GPRIN1, XRCC5, RPS18, RPL28, SNRPA, CTNNB1, HNRNPA3, GTF2I, DBT, EIF2S3, PABPC4, EIF4G1, CIRBP, HSP90AB1, HNRNPL, RPS14, RPLP0, TUBB2B, SLC25A3, HSPA5, LSM14A, EIF3A, MATR3, EEF1B2, DDX5, FLG2, EIF4A1, GAPDH, PDE4D, RPS3A, KRT9, MAP1LC3A, EWSR1, IGSF3, SNRPD3, ZMYM3, AARSD1, HACD3, ALYREF, KRT6A, BORCS5, ROS1, SLC25A4, RAB3GAP1, EIF3G, AP2A1, EIF3E, MAP2, RPL3, SRCIN1, KRT3, TRIM21, TXN, RPS20, VIM, KRT82, HRNR, TERF2IP, SLC25A5, RPL35, YWHAE, NUCLEOLIN, EIF3F, CKAP4, SRSF1, DPYSL2, TUBB2A, RPL21, BSCL2, IARS1, WDR7, EIF3D, SAMM50, GNAO1, RPS24, UBA52, EIF3I, SFPQ, RAB6B, ATP2B1, RPL8, PHB1, HSD17B12, RPL31, DDX3X, RPS4X, KIF2A, TBC1D10C, CSNK2A1, TUBA1B, G3BP2, KRT14, ACTC1, SRGAP1, MAP1A, IMMT, UBR3, PDHB, CNTNAP1, NONO, EIF3J, ACOT7, CUL3, DCX, HP1BP3, EPS15L1, RNMT, FARP1, MAP1B, RPS16, ADD2, CYFIP2, ING5, RPSA, CRMP1, NCKAP1, DHX30, KIF5C, CNTN1, DHX9, TNIK, HNRNPUL1, MTSS1, PCCA, AP2A2, SMARCC1, WASF1, HNRNPA0, COPA, PRPH, PARP1, DLST, HNRNPM, ILF3, DBN1, FUS, CTNNA2, HSPA9, EPB41L1, VDAC2, HSPA6, YWHAG, PAICS, EIF3B, DLAT, TUBB3, DHX29, H2BC14, UPF1, RPS6, ACTG1, RACK1, DDX6, PRDX1, FXR1, VAPB, DCD, RBM12B, OGDH, CENPF, RPL10A, CLTC, PRKRA, SMARCC2, TRPM8, EPB41L3, EIF4A2, BCKDHA, EIF4E, EIF3H, ATXN2L, KRT5, KRT2, IGF2BP2, GSTP1, HNRNPD, LARP1, RPL26, DDX17, MYEF2, KRT1, NEFM, KRT16, YBX1, NAA50, WDR33, RPS15A, RPL5, MYO5A, G3BP1, RPL34, ATP5F1A, PRDX2, IGF2BP3, SNAPIN, UBAP2L, TFG, XRN2, PSMB1, PELP1, KRT17, DSP, ZNF778, NEFL, PDHX, NPM1, RPS3, HNRNPUL2, MAP1LC3B, PGAM5, CEP170, ATP5F1C, PRSS3, BORCS6, CMAS, HNRNPU, DLD, RPL14

Column: mmc3.xlsx-TLK2_CNCR1-gene
Caption: spectrometry (IP-MS) in iNs at week 4 of differentiation (Figures 2A, 2B, and S2; **Table S2**)  Table S2. IP-MS datasets analyzed in this study, related to Figure 2
Genes (420): DDX1, CLIP1, TLK2, OGDH, RPL3, H4C1, RPS3A, DBT, C2CD5, PHB2, KRT78, FLG2, ACTG1, CCAR2, KRT17, KRT71, RPS20, UCKL1, MAP1S, RPS4X, HSD17B10, NCKAP1, DCD, RPL28, RPL10, SH3GLB1, PGAM5, YWHAZ, NLGN1, HNRNPM, CLIP2, RPS17, SFN, RPS12, ERH, RPSA, PPP1R3F, RPS23, KHDRBS1, HNRNPU, FXR2, WASHC4, HNRNPA0, RAB6B, HNRNPR, XRCC5, AP2A1, DDB1, EWSR1, DYNC1I2, JUP, RPS18, KRT86, H1-4, PRKRA, DSC1, RPS6, HSPA12A, NUCLEOLIN, ANKRD35, HNRNPD, GAPDH, RPS13, LRSAM1, MARCKS, DSP, INA, CEP170, RPL26, HNRNPA1, RPL7A, RABL6, PPP1CB, KRT14, SHROOM3, H1-10, DCX, RPL24, TLK1, ELAVL4, RPS9, SNRPC, RPL5, IGF2BP1, ATP5F1A, HSP90AB1, CNTN1, SLC25A5, KCNB2, RTCB, RPS25, VAPA, IGF2BP3, MARK3, H2BC14, RPL18, GYS1, UCK2, YWHAG, PAFAH1B1, HCN4, RPL31, RPL14, DDX5, SND1, DLD, PRPH, EIF3L, KIF5C, RPL13, DUT, NRP1, FIP1L1, ALB, RBMX, LARP1, TRIM28, PAICS, PCCB, FMNL2, PC, DLST, SMARCA4, RPS10, CNTNAP1, DLG3, RPLP0, PAFAH1B3, CAMK2B, EPB41L3, NEFM, RPL17, RPLP2, RPL6, AGL, PDE4D, KRT10, DPYSL5, EEF1B2, FXR1, DPYSL2, SNRPD2, RPL11, GTPBP1, PDHA1, KRT1, ZC2HC1A, KRT2, SRSF3, RPL12, SLC25A3, RPS19, MAP1B, YBX1, NIPSNAP1, VAPB, PHB1, KRT6A, NEMF, DCLK1, EIF3A, SNRPD1, SRSF7, RPL10A, RPL9, EIF3F, UPRT, CAMSAP2, PRDX2, KRT3, SFPQ, RPL27A, CPSF1, EPS15L1, RPL34, THRAP3, KIDINS220, HSPD1, CLTC, HSPA5, PDHX, RPL4, MAP2, HNRNPUL1, HSP90AA1, KIF2A, MTSS2, EBF1, MED27, RPL22, EEF1G, MYEF2, ZNF778, ACTC1, DHX9, IGF2BP2, EIF3B, YWHAH, RTRAF, FLG, MTDH, MASTL, KRT6C, RPS2, MCCC2, PRDX1, TXN, DYNC1LI2, RPL27, DYRK1A, ALDH7A1, HNRNPH1, HRNR, LYZ, DSG1, AP2M1, SF3B2, PDHB, HNRNPL, FARP1, RPL7, KRT31, TECR, RAC1, HNRNPC, RPS11, DHX30, RPS15A, CYFIP2, CUL3, COPA, NDEL1, RAB3GAP1, CSDE1, RNMT, HSPA9, VIM, H2AC14, CDSN, THAP5, ERC1, ZFR, BCLAF1, KRT9, MAP4, AP2A2, SPTAN1, ELMO1, CPSF2, UBAP2L, EDIL3, DDX3X, CTNNA2, KLC1, ILF3, AP3D1, ATP5PO, NAA50, PCMT1, MAP1LC3B, USP10, CMAS, DAB2IP, ARHGEF12, DPYSL3, UBA52, RPS24, WDR33, CRMP1, DDX17, BCR, MCCC1, ADGRD2, HACD3, FUS, WDR47, TAF15, PDE4B, TNIK, SMARCC2, RPL23A, TUBB, PPIA, MTMR3, TDRD6, MAP4K4, RPL21, DLAT, TUBB4B, DCTN1, DDX24, NONO, RUFY3, SF3B1, NUDT21, RPL8, RELCH, PCCA, PLXNA2, ISLR2, NXF1, RPLP1, LSM14A, RUVBL2, MYO5A, ADD2, HP1BP3, LRFN5, RPS3, G3BP1, ATXN2L, RPL15, TRIM21, HNRNPUL2, RPS26, HNRNPA2B1, CTNNB1, SRGAP2, KRT75, TBC1D10C, HSPA6, ATP2B1, PRPF19, GPRIN1, NCAM2, HNRNPK, UPF1, DHX29, KRT6B, RPL35A, GSTP1, LRPPRC, PABPC4, TUBB3, AP2B1, MAP7D1, NEFL, HNRNPA3, AGAP1, RPS7, AAK1, NAV1, RPS14, ING5, RACK1, HSPA8, NPM1, CDH7, B9D1, PAFAH1B2, GAP43, TSLIG3B, RPS8, MATR3, YWHAE, COX20, XRCC6, EIF3K, HLA-C, GYG1, KRT5, CASK, YWHAB, HSP90B1, MTCL3, GABBR1, KRT16, PTEN, HNRNPAB, RPL13A, TUBB2B, PCDHGB6, PPFIA2, SYT7, H3-3B, WDR37, SF3B3, CKAP4, SAFB, DECR1, DPP10, G3BP2, ACOT7, RPS16, RPS5, IMMT, GRIPAP1, TUBA1B, ATP1A3, COL1A1, ALYREF, RPL19, RNF214, PRSS1, EPRS1, PARP1, CTNND2, SLC25A1, VDAC2, RPL29, SNRPD3, ILF2, MYO1B, SYNCRIP, DDX6, MAPT, HSPA1B, ELAVL2, DHX15, TUBB2A, CAPRIN1, SRSF1, PPP1R12A, RPL30, RPL18A, SSBP1, PABPC1, GTF2I, CIRBP, EIF3C

Column: mmc3.xlsx-ANK2_CNCR2-gene
Caption: spectrometry (IP-MS) in iNs at week 4 of differentiation (Figures 2A, 2B, and S2; **Table S2**)  Table S2. IP-MS datasets analyzed in this study, related to Figure 2
Genes (148): PSD2, HNRNPH1, ATP1A3, RABL6, HSPD1, PHB2, HNRNPM, HNRNPK, NUCLEOLIN, NAA50, DSP, STX1A, PRDX1, MOCS2, RPL19, TUBB2B, HNRNPC, HSPA1B, SPTAN1, HSPA8, RTCB, RPL26, GTF2I, YWHAZ, YBX1, RPS20, YWHAG, SPTBN2, RPS16, DYNC1H1, MAP1LC3B, GSTP1, KRT6B, EDIL3, RPS3A, HNRNPU, HSP90B1, SYNCRIP, HSPA6, DPYSL2, RPS13, PPIA, RPS18, SPTBN1, KRT1, MYO5A, CRMP1, G3BP2, CORO1C, NEFM, CAPRIN1, H4C1, GNAO1, TUBB, RPL29, EML4, DDX6, KIF2A, MAP1B, AGL, THAP5, SHROOM3, INA, ACTA1, PRDX2, CAPZB, MAP2, PCMT1, ANXA2, S100A8, HNRNPA3, GNB1, DCLK1, MYH10, HNRNPUL1, DSC1, EPB41L3, SCN9A, ATP6V1B1, PRPH, GNB4, DSG1, SNX9, TAF15, LARP1, SLC25A3, FUS, CTNNB1, DHX9, PCCB, TRIM21, H2BC14, SLC25A6, DCD, DPYSL3, MAPT, RACK1, SPG11, DNAJB1, ILF3, HSP90AB1, DDX1, SERBP1, DECR1, HSPA5, CKAP4, CALML5, H2AC14, TUBA1A, ATP5F1B, ING5, DCX, VIM, ANK2, RPS3, RPS2, VDAC2, TUBB3, RPL13, IMMT, NEFL, DDX3X, SFPQ, ACTB, RPLP0, ACOT7, EPB41L1, KRT9, TANC2, S100A7, RFC1, DLST, IGF2BP3, COL1A1, GAPDH, HSPA9, COPA, KHDRBS1, HNRNPA2B1, TUBB4B, ATP5PO, ATP5F1A, RPL22, GNAZ, GAP43, CLTC, ZNF778, RPS11

Column: mmc3.xlsx-ARID1B_CNCR2-gene
Caption: spectrometry (IP-MS) in iNs at week 4 of differentiation (Figures 2A, 2B, and S2; **Table S2**)  Table S2. IP-MS datasets analyzed in this study, related to Figure 2
Genes (217): LARP1, GTF2I, RPS15A, SF3A1, CKAP4, RPLP0, RPS8, RPL10A, TUBB3, DSG1, EDIL3, RPS20, SYNCRIP, GAPDH, CRMP1, EIF4G1, DLST, LSM14A, DSCC1, RPS18, RPL18, SPATA19, EIF2S1, PCMT1, FUS, HSPA9, ANK2, DPF3, ACTB, HNRNPUL1, RPS13, CAPRIN1, FARP1, YBX1, HNRNPA3, SS18L1, MAP1B, SPTBN1, RPL27, DSP, RPL7, SF3B2, ELAVL4, RPL18A, HSP90AB1, YWHAG, MYH10, HNRNPA2B1, TFG, SFPQ, DYRK1A, SMARCB1, AP2S1, KRT9, RPL31, SLC25A6, RPS9, RPL29, CNTN1, RPL17, BCL7C, MYO5A, ACTL6B, RPL19, HSPA6, DSC1, KRT6B, SSBP3, HNRNPU, KRT1, TUBB2B, RPL5, NEFL, DNAJB1, DPYSL2, RPL35A, RTCB, PABPC4, RPS19, TUBB, DPYSL3, HSPA8, SF3B3, DYNC1LI2, RPS7, NPM1, RPS11, SMARCE1, DHX9, RPS24, IGF2BP3, HSPA1B, RPS6, RPL14, SMARCD1, AGL, RPL12, DHX15, CIRBP, RPS2, HNRNPM, TUBA1A, HNRNPH1, SHROOM3, SNRPD1, EPB41L3, PPP6R2, RPL28, MAPT, XRCC6, MAP2, GSTP1, CYFIP2, ATP5PO, SMARCC2, G3BP1, ELAVL2, SMARCC1, ACTL6A, DPF2, SF3B1, ATP5F1A, SMARCA2, COPA, ZNF207, RPL9, DPF1, HNRNPA1, VAPB, RPL6, RPS3, DDX6, RPL11, SNRPE, SNRPA, RPS4X, H1-4, PHB1, DDX17, SRGAP2, SNRPD3, DDX1, CALM3, SMARCD3, CLIP2, DYNC1I2, ABI2, G3BP2, PRKRA, EIF3M, DCX, SRSF3, HNRNPL, BUB3, IGF2BP2, ILF2, CHERP, CTNNB1, RPL4, EML4, THAP5, NUCLEOLIN, SPTAN1, PRDX2, RPS12, SERBP1, SFN, NEFM, NAA50, IGF2BP1, INA, TRIM21, ERH, SRSF1, DCD, RPS16, DDX5, PABPC1, SMARCA4, RPL3, EWSR1, NCKAP1, RPL23A, RPS26, ACTA1, MATR3, RPL26, ARID1B, RPL15, RPS14, SNRPD2, RPLP2, RPL27A, TUFM, PARP1, PRPH, HACD3, MTDH, DDX3X, H2BC14, RPS3A, FMNL2, H2AC14, ALYREF, KIF2A, ARID1A, RPL13, ATXN2L, RBM5, RPL8, ZNF778, PRSS3, SRP14, TAF15, H4C1, RPL22, SLC25A3
